Paper: PMC3558283
Source: Rummagene, which extracts columns of genes from supplementary tables. Genes are given as human symbols even where the study used another organism, and not in the table's order.

Column: v1.xml-Table_1-Gene
Genes (12): CYP1B1, FOXC2, PITX2, COL4A1, PITX3, FOXC1, JAG1, BMP4, LAMB2, PAX6, B3GLCT, FOXE3
